Paper: PMC6028398
Source: Rummagene, which extracts columns of genes from supplementary tables. Genes are given as human symbols even where the study used another organism, and not in the table's order.

Column: 41598_2018_Article_28232.nxml--Dend
Genes (6): ACKR2, CENPX, DIO2, DIO3, MAB21L3, UBA7
